Paper: PMC7403817
Gene lists read by software from the paper's tables and supplementary files (Rummagene). Names were converted to human gene symbols, whatever the organism studied; row order is not kept.

Column: CTM2-10-e51-s001.docx-0-Gene_markers
Caption: Supporting information  Click here for additional data file
Genes (20): CCL2, CCR7, CD163, CD19, CD68, CD79A, CD86, CD8A, CD8B, CTLA4, GZMB, HLA-DPA1, HLA-DPB1, HLA-DQB1, HLA-DRA, IL10, IRF5, LAG3, MS4A4A, VSIG4
